Gene lists read by software from the paper's tables and supplementary files (Rummagene). Names were converted to human gene symbols, whatever the organism studied; row order is not kept.

Genes (13): ACACA ACLY CAV1 CCND1 CD36 CTNNB1 FASN MYC NRF1 PPARGC1A SLC25A1 SLC2A1 SREBF1
Column: fphys-08-00544.nxml--Gene
Caption: into two separated branches characterized by two clusters of up- and down-regulated proteins (Figures **4**)  List of differentially expressed proteins in MCF-7 shβcat cells respect to MCF-7 shCTRCLUSTER 1 DOWN-REGULATED PROTEINSPDHA1TXNRD1FLNBPDIA6PITRM1G6PDSLC3A2PYGLDDX39AHAX1BCAT2IPO8ACTN4SF3B1CLPXDLATHSPD1PDIA4PLS3NDUFS1CTNNB1PPP1CAMRPS35LACTBOGDHSMARCB1LMAN2TRIM28GANABATP6AP1SLC25A24CDC73DHX30RBM45LPCAT1BRIX1DDX17ERO1LPOP1DDX47NANSMYOFUBQLN2DRG1RCL1CLUSTER 2 UP-REGULATED PROTEINSKIAA1598RBM39NUDT14DHRS2SRP19LRBANUCB2NPTNARPC4SCAMP1ATP5HTRIM16FTH1TPM3PFKMADH5CAPN2CRABP2BLVRANAPAMYL6S100A10RPS6TPM4SETNUCB1SMC1ANUMA1PEA15SAFBCCDC6FSCN1LRRFIP1MYH14KTN1NMD3CHAMP1PFDN5ANP32EDDX23SRRTDCTPP1ARMT1LUC7LCTPS2IMP3SLTMRCC2PI4KBTESSMC3NUDCFIS1

Genes (98): ACTN4 ADH5 ANP32E ARPC4 ATP5PD ATP6AP1 BCAT2 BLVRA BRIX1 CAPN2 CCDC6 CDC73 CHAMP1 CLPX CRABP2 CTNNB1 CTPS2 DCPH1 DCTPP1 DDX17 DDX23 DDX39A DDX47 DHRS2 DHX30 DLAT DRG1 ERO1A FIS1 FLNB FSCN1 FTH1 G6PD GANAB HAX1 HSPD1 IMP3 IPO8 KTN1 LACTB LMAN2 LPCAT1 LRBA LRRFIP1 LUC7L MRPS35 MYH14 MYL6 MYOF NANS NAPA NDUFS1 NMD3 NPTN NUCB1 NUCB2 NUDC NUDT14 NUMA1 OGDH PDHA1 PDIA4 PDIA6 PEA15 PFDN5 PFKM PI4KB PITRM1 PLS3 POP1 PPP1CA PYGL RBM39 RBM45 RCC2 RCL1 RPS6 S100A10 SAFB SCAMP1 SET SF3B1 SHTN1 SLC25A24 SLC3A2 SLTM SMARCB1 SMC1A SMC3 SRP19 SRRT TES TPM3 TPM4 TRIM16 TRIM28 TXNRD1 UBQLN2
Column: fphys-08-00544.nxml--Gene_names

Paper: PMC5529387
